Paper: PMC4424892 (part 5 of 6)
Gene lists read by software from the paper's tables and supplementary files (Rummagene). Names were converted to human gene symbols, whatever the organism studied; row order is not kept.

Column: 12864_2015_1541_MOESM3_ESM.xlsx-S2_-_N-Additional_Table_S2_-_N_Alternative_3_splice_site_MCF-_7_wt
Genes (170): LYPLAL1 MTMR11 FOXP4 MSI2 WDR45 NPC1 ULK3 CKMT1B ATP6V0A1 PKD1 INTU ZNF227 ZNF286A SAFB TIRAP MMP17 TTC6 LIMA1 CCNJ TSC2 TMEM134 FAM24B ZNF200 ALPK1 PPP4C NECAB3 C8orf58 ZNF169 EPHA1 PITPNM1 CYB5R5 SYTL2 RPS2 ADHFE1 CPLANE1 RARG SPCS2 PNPLA7 PATZ1 ANKS6 ATF7IP RNF111 SNX5 RMC1 GATAD2A PER3 PRIMPOL NME7 CCDC93 TCTN2 ARFGAP2 ECHDC2 VPS28 ACHE CIT CARD8 PRDM5 TM2D1 WDR13 PLSCR1 FGFR3 PAAF1 FLYWCH1 EMC1 USP19 CAPRIN2 CLK4 DDIT3 SLC3A2 ORC3 SLC2A8 ABCC5 TBCEL PROSER3 TATDN3 ZDHHC13 RBM33 CEP97 TRMT44 RNF32 RPGR ACBD4 ARPC1B GIGYF2 SRSF11 PHF20L1 MAPK8 BCOR TPM1 RPS24 ECI2 ZNF197 ALS2CL FBF1 ZNF566 CHD9 TM9SF4 PPM1J EMSY ABCD4 GPANK1 SIPA1L1 HMBOX1 PPIP5K1 SYNJ2 FST CFAP410 SFPQ SYNE3 DMTF1 ZNF711 PTBP2 PLEKHH3 SYNE2 MORF4L1 LETMD1 PLEKHG2 NEK3 TARBP2 PDE4DIP BRCA1 SBF1 WDR74 TGFA PPOX PRMT1 RHOT2 ADAMTS6 RBM5 SIK3 BAHD1 ZSCAN32 MECR ZNF133 PSMA4 SZRD1 FUBP1 PHF1 ANKS3 ALKBH8 CHTF18 MGRN1 MYB CD44 PPP6R3 PALS1 PBRM1 MED24 NVL CSF1 NBPF3 TTC23 SENP2 CENPT CHKB CEP192 TMEM268 ZNF692 PPP1R12C SKIC2 CCDC78 KRTCAP3 DIS3L LMBR1 MIGA1 CCDC74A KLHL22 TRAPPC13 EEF1D ZNF181

Column: 12864_2015_1541_MOESM3_ESM.xlsx-S2_-_N-Unnamed_1
Genes (171): ZNF711 SPCS2 BRCA1 USP19 CCNJ SZRD1 CEP192 GATAD2A ABCD4 RBM5 FST ZSCAN32 WDR13 PLEKHG2 ZNF197 PPP6R3 SNX5 ALS2CL SBF1 TRMT44 ZNF692 PRMT1 SAFB TRAPPC13 NBPF3 FLYWCH1 TTC6 BCOR PPIP5K1 TMEM134 C8orf58 ZNF227 ZNF200 EEF1D RPS2 TIRAP RPGR ANKS3 RBM33 TM9SF4 MED24 GIGYF2 NVL ABCC5 PBRM1 MMP17 TARBP2 KRTCAP3 ZDHHC13 INTU ATP6V0A1 CHKB SIPA1L1 FUBP1 MSI2 ACHE LIMA1 SYNE3 RHOT2 NPC1 PHF20L1 PNPLA7 ATF7IP CHTF18 ARPC1B POLR2J3 NME7 ARFGAP2 PPP4C FAM24B TBCEL ORC3 CEP97 MECR MORF4L1 MAPK8 ZNF566 TMEM268 ZNF169 SKIC2 ZNF133 CFAP410 PITPNM1 SLC3A2 TSC2 PATZ1 BAHD1 EPHA1 PER3 MYB HMBOX1 TATDN3 CD44 LETMD1 MIGA1 ULK3 ACBD4 MTMR11 PRIMPOL WDR45 PPP1R12C PRDM5 PPM1J NECAB3 FBF1 SLC2A8 PTBP2 FOXP4 ADHFE1 CARD8 CSF1 SRSF11 RMC1 DIS3L PPOX PHF1 PDE4DIP TPM1 ALKBH8 ZNF286A MGRN1 SENP2 ECI2 PKD1 RNF32 EMSY PSMA4 CHD9 RNF111 RARG KLHL22 LMBR1 PLSCR1 SYTL2 TTC23 TCTN2 CENPT ZNF181 SYNJ2 WDR74 CPLANE1 CCDC93 PALS1 EMC1 LYPLAL1 CLK4 ECHDC2 CKMT1B NEK3 CAPRIN2 ANKS6 CCDC74A TM2D1 SIK3 TGFA SFPQ DMTF1 PAAF1 VPS28 ADAMTS6 SYNE2 FGFR3 RPS24 ALPK1 CIT CCDC78 CYB5R5 GPANK1 PROSER3 DDIT3 PLEKHH3

Column: 12864_2015_1541_MOESM3_ESM.xlsx-S2_-_O-Additional_Table_S2_-O_Alternative_5_splice_site_MCF-_7_wt
Genes (123): JPT2 ZNF566 CPNE1 TDRKH ENTPD5 ZNF557 KAT2A TAFAZZIN TTC23 UNKL RWDD2B DYNC2I1 FASTK ZBED11 EOGT MSTO1 MAPRE3 DNAAF19 TECPR1 GGA1 FGFR4 TMEM161B RPL7A KAT6B GGCX TMBIM6 RBBP5 BSCL2 CEP164 RB1CC1 ZMYM3 NEK11 WDR90 PUM1 RAPGEF2 ATXN2L TRRAP CLK4 NABP1 SLC44A3 CTIF FBXL19 TARBP2 SMARCC2 RANBP3 PLEKHA1 TRMT10B ATXN2 NUCB2 DBNDD2 SUOX NUDT1 TMEM258 CCDC191 PBX4 ZNF695 MYCBP2 LRRCC1 PHOSPHO2 PYROXD2 STARD4 CDKN2AIP AIRIM ETFRF1 HLA-DMA FIGNL1 BUD23 HEXA FAM47E CCDC120 CEP170 SH3TC2 CTNND1 LETMD1 TLE1 MKNK1 CDK11A NPIPB5 SAMD11 MLX TEX9 CLDN12 FBXL3 DNAJC27 ZWINT HDDC2 ATAD2B SF1 SYNJ2 SLC22A17 EEF1AKMT2 RPP30 LETM2 NUDT16L1 ZNHIT1 RFC5 CPSF7 RFX5 AMDHD2 ADGRF4 ATF7IP2 PARD3 TMEM218 PPP1R9A B4GALT4 CPS1 MRNIP TWNK MBD5 INTS4 RACK1 IFT81 FXYD3 MAPK10 PACRGL RNF123 RALB KREMEN1 MGLL ZNF101 USP4 PABPC4 SLC26A6

Column: 12864_2015_1541_MOESM3_ESM.xlsx-S2_-_O-Unnamed_1
Genes (119): ATXN2 STARD4 DNAJC27 RB1CC1 LETM2 UNKL DYNC2I1 RFX5 CPS1 SYNJ2 MLX PACRGL GGA1 ZNF101 SUOX AIRIM NABP1 CEP170 PHOSPHO2 FIGNL1 SH3TC2 TMEM161B NUCB2 RNF123 TDRKH WDR90 PYROXD2 NEK11 FGFR4 PABPC4 NUDT1 AMDHD2 FASTK ETFRF1 SLC44A3 RAPGEF2 MSTO1 MRNIP PUM1 B4GALT4 PLEKHA1 BSCL2 LETMD1 ATAD2B MYCBP2 KAT2A HLA-DMA ZNF566 DBNDD2 CTIF FAM47E EEF1AKMT2 PBX4 ZNHIT1 TMEM218 HEXA RWDD2B TRRAP SF1 TECPR1 IFT81 FBXL3 ZNF695 FXYD3 ZNF557 KREMEN1 INTS4 RACK1 DNAAF19 CEP164 ZWINT CLDN12 TARBP2 USP4 LRRCC1 SLC22A17 RPL7A TRMT10B CLK4 SMARCC2 CDK11A FBXL19 BUD23 PPP1R9A TMBIM6 NUDT16L1 ENTPD5 RPP30 TLE1 ATXN2L TTC23 SLC26A6 RALB TMEM258 KAT6B CCDC191 SAMD11 ATF7IP2 MBD5 CCDC120 RBBP5 GGCX MAPRE3 CDKN2AIP PARD3 RANBP3 MKNK1 EOGT CPSF7 CTNND1 CPNE1 ZMYM3 MGLL RFC5 MAPK10 TEX9 ADGRF4 ZBED11 HDDC2

Column: 12864_2015_1541_MOESM4_ESM.xlsx-Table_1-Unnamed_1
Genes (1367): MFSD8 SUN1 TMEM184A SERTAD2 RAD54B SMARCA4 SYVN1 GCC2 KCTD2 BDP1 KIF14 ZSCAN32 DCXR CLK1 WNT11 SLC2A4RG ANKRD50 SPRYD4 SNX5 TOMM22 RBFOX2 SHQ1 TACC1 CCDC186 RPS5 IDH2 PIEZO1 MATR3 OSBPL10 CSTPP1 RALGPS2 CSRP2 APC LYSMD2 RPS3 SCFD2 IMP3 ATOSA CAV1 COA1 KLB PGS1 TNRC6B TMEM41A SMIM5 TCHP POLR3A AURKA IDH3G PHLDB2 IRF2 CSPP1 CLMB PRDX5 TCOF1 PGAM1 GARNL3 BCKDHB ELF3 SYT13 ZBED8 NMD3 SSR4 WDR89 ROGDI ZNF93 RNF168 SPTSSB RNMT RPS21 TGIF1 POLD3 SCARB1 ZNG1C CLTB FARSB RAN ID3 ABCA12 DIP2B ARF5 ALS2 GTF2IRD1 PBDC1 LRP3 JADE3 SLC17A5 CYBC1 MACROD1 ZNF200 ACOT8 HSPA8 PALM3 TP53INP1 TFAP4 ZNF124 LAGE3 COPB1 ZNF444 ECPAS HSPA14 HCAR3 BCAS3 PARP9 ZFHX3 STX3 DHX40 ZNF84 PCBP2 H1-4 RPL37 RBM5 H1-10 ARHGAP12 DHCR7 TRIM35 CENPA CLNS1A PSMB10 ARAP2 GATA6 POLR3C TMEM102 DESI2 TAOK2 DLC1 PPM1G RMND1 ARL16 PRR5-ARHGAP8 ANLN EID1 MPZL1 ZNF793 BMF MTR C1orf115 ZNG1A QPRT DNAAF2 EHHADH NBPF6 SPAG9 PHPT1 ZBTB10 ASAH1 SRD5A3 COG4 NHP2 UBB PRSS23 KLHL35 HNRNPK ZNF449 COPS9 GNAS HEATR6 CYBA PHF20L1 PBXIP1 FANCE MRPS25 NUDCD1 PMEPA1 ALDH3B2 ABHD17C RPL30 ATP5F1D ANKRD39 MZT2B TMEM183A CHPT1 NF2 H2AC6 PCDH17 ACP1 TBC1D31 RPL37A RASSF7 MCL1 TMUB1 SESN2 HJURP ZNF768 ATXN7 SNN RPL8 STX16 ZFAND5 CXCR4 ZNG1B EEF1D DDX20 ECD SCYL2 HCAR1 TPM1 HIC2 TCF25 DHCR24 CSAD CUL1 CAPN10 VRK1 NAP1L4 HSPB1 PAQR7 USF2 EMB MRPL4 AFDN FASTKD2 FAM47E PHLDB1 FOSL2 PFKFB3 ZBTB7A RC3H2 COX6A1 TOR3A ROBO1 TBC1D10A PRSS12 TCEAL1 RPLP0 RAI1 MCEE PUS1 GPHRA ISG20 UMPS ALKBH8 ZSCAN30 C1QTNF6 ASXL1 NBPF1 NRBP1 NDUFA3 ARL1 DGCR6L CCDC59 CCNF MGA UBALD1 EEIG2 RWDD2A MRPS34 ADARB1 ATP5MF HSD17B12 CDAN1 FERMT2 FAM20C TEPSIN ALCAM DUSP1 SPPL2A ENC1 NAP1L2 GTF3C5 POLR2J EOLA1 TSPAN15 P2RX4 IRF6 CBLB ATP5MJ PYCR3 H1-3 YARS1 RPS9 OXLD1 ZNF490 PITPNM1 C8orf33 ZFYVE21 ZKSCAN1 DGKZ NDUFA2 RPS2 BRIX1 OVOL2 HSPA12A CHD8 UQCR10 RNF7 POLR2F RPS14 PFDN4 TMEM47 GAL RPL13 CKS1B SMC4 TKT SLF2 SARAF HES4 NDUFS7 HNRNPC H3C13 CYTH2 ZNF598 GNL3 TSFM USP2 ZFYVE16 DHX57 RPL12 CEP19 ZC3H18 SGMS1 CCDC15 DENND1B WFS1 C19orf53 JDP2 SLC25A32 KAT6B MCCC2 CAND1 RPL22L1 CTSD RACK1 CELSR1 MYCBP2 PRRG2 IRF9 TAF5L ZNF148 LRCH3 DPP7 EMC10 UTRN PLOD2 RIT1 MAT2B NAA25 RPL13A PUM1 PSME4 EIF4G2 HSPA1A VPS28 B4GALT4 MIOS ACAD11 RPUSD1 SLC38A2 SEC24D CPEB4 IFT27 MCRIP1 SLC25A17 PRADC1 BAG6 SCRIB SLC27A2 H2AC11 YIF1B DNAJB9 GAB1 SSNA1 CHD9 OXR1 FAM114A1 STK38L JOSD1 ZNRF1 STN1 PET100 INCENP FBXO38 SLC33A2 COG3 PLEC PLEKHH1 SLTM TP53BP1 STK26 KRT8 RHOBTB3 TPD52 SETD5 TENT5A PSMA2 FAM171A2 PNP SF3B6 NIPAL1 UBC CENPO UBP1 RPS13 PWP2 CLIC3 SNRPB CD63 AKR7A2 FAM217B UQCR11 ERBB4 ATAD2 NEXMIF RPN2 NKTR AGPAT1 ATM S100PBP CDC50A PROSER2 LSM3 SARS1 BEX3 STARD10 SNRPE KCNJ3 GADD45GIP1 LARS2 HECW2 ASB7 EXOC5 KNL1 MAFB RXRA DCAF6 MRPL34 LRRFIP2 AURKAIP1 MYB PICALM PTGES2 MCM7 PERP DYRK1B RPP40 XPO1 NRP1 PPIF CCSAP ACOX2 TMEM164 UBE3A RNF40 SENP3 CCDC127 CIRBP MAP3K8 SIPA1L3 ESR1 SHH BFAR ODR4 MLLT10 H4C16 PPP1R9A PCDHGB7 FLNA LRP8 TMEM44 LIF SLC7A6 CALML5 ZMYM3 CEP97 PNPLA8 EMC6 KLHL12 TMEM116 RNF13 SULF2 HSPD1 LRCH4 PTPN13 STUB1 FAU RPL21 ALAD PTCD3 PAPOLG PABPC4 TPD52L1 KDM2A DDX24 GRK2 TIFA SLC11A2 ZXDB GABPB2 ARL6IP1 TP53RK SEL1L3 NOC3L PIK3R4 GPR87 WDR35 ZFTRAF1 NEDD4 KLHL21 SUPT4H1 ABCG2 PPAN ELP2 CCSER1 ATP11B SREK1 MTPAP MOSPD2 GJD3 RNF213 SLC25A19 KAZN HEATR1 CFD SECISBP2L RASA1 PHACTR4 PKIA ZFP36L1 BAG1 UBE2C SNX25 COQ8A CDK9 SCAND1 TTF2 RPLP1 FOXI1 NDUFA13 IFI6 RNF6 MTHFD1 EIF5 MAT2A SFMBT2 RPL35A CLDN7 SERF2 HMCN1 MPST BCAS4 EFEMP1 GPC1 ELL2 ERAP1 ARMC8 EIF3E XIAP TBCA GORAB NOL8 TCF12 CTIF CIAPIN1 SYT12 HES1 ZBTB21 AIP CTPS1 GABPB1 C12orf57 PSEN2 ERCC6L2 PNISR IQCE DCAF8 RAB4A EGFL7 LARS1 CD9 ACOT4 SLC2A8 RABGGTA KGD4 ABHD15 UQCC1 NAA15 HMGB3 SRP19 NME4 LYRM1 SLC39A6 GPR158 PUS7 TGFB2 CDC7 GOLPH3L BUB1B NPEPPS RDH13 CTSB ZNF77 ITGAV ZNF286A ADH5 LCA5 YEATS4 MYO1B RPL9 EOLA2 ADRB1 TXNRD1 LRFN4 GPR176 COPA MAP3K14 RANBP1 SLC27A5 ALKBH2 FNIP1 GLRX5 OFD1 ZNHIT2 CCDC57 PTMA DORIP1 TM7SF3 GASK1B HTATSF1 DDA1 EIF3B PMM2 MRPL14 MEX3B RPL23 GAMT MTLN LURAP1L MYC CARMIL1 TRAPPC14 SGO2 TPT1 MDC1 RPL29 GOLGA7B GFUS RPS6KB2 KMT2E KCTD6 HINFP ATP5ME MALT1 CEP162 SELENOH PALS1 ATP1B1 NCBP2 PLGRKT ZNHIT1 ZMAT3 RABAC1 SMYD3 PIM3 TXNDC5 VDAC2 SF3B3 SFMBT1 NOSIP MAD2L1 ROCK2 PRMT2 TDRD7 IER5L ZYG11B NME1-NME2 NSMCE3 HMG20B FNTA CELSR2 CLDN9 SPIRE1 RAB37 NR2F2 IL20 PPP1R15A MTRF1L MMAB GBA1 ATF4 MAP3K21 TOB1 NUP62 H2AC25 FLAD1 LIFR PNKD PSPC1 DMKN GPAA1 IQGAP1 PAM16 RPS4X CDH18 SMAD7 DOT1L MAP7D3 TLE3 RPL34 KLHDC4 MICOS10 ENTPD7 FBN2 DNPH1 NDUFA1 TPM3 MRPL28 MEX3D MIA3 MSL1 NDUFS8 NFYB THOC5 INTS11 FANCD2 CCDC85B MTMR4 DUSP4 CEP95 ZRANB2 MIDN SLC25A30 DEPDC1 UBA52 H2BC13 CTSK LRRC75A DDX55 ARHGEF38 DARS1 NOLC1 EMC1 TUBA1B MAPRE3 KCNS3 ZNG1E TMEM41B RAB8B ANKRD12 GALK1 SUCO ZNF699 ZFAND1 NIFK SEPTIN8 NDUFB3 UPRT CDCA4 LSM7 SSH3 KLHDC10 RPL36 EARS2 CYRIB IPO4 FGFR1OP2 MIEN1 COL12A1 MAST2 PPM1L ZC3HC1 LLGL2 ITPRID2 LIMA1 GPR153 RPLP2 CSRP1 JCAD POLR1B POLR3F GPD2 KHDC4 CAPN15 DPM3 EXOSC2 ZNF713 BLTP1 COBLL1 PBOV1 SPDL1 RBBP7 TRAPPC6A WSB1 OGA PPIP5K2 TWF2 RPS18 CEACAM5 NDUFB7 YBX3 MARK3 USP47 RPS19 PPAT RNF25 MRPL47 ECI1 RPL15 OPTN PSMG3 NPRL3 B2M GLCCI1 PPA2 TUBD1 COX4I1 SLC35H1 RGS10 EPHA4 UBE2K ISG15 APEH RPL27A ALDOA SHC1 GADD45G BMP7 TTC14 LGR4 PSMD10 DNAJC27 TFRC MARCHF7 BAD ZNF710 ULK1 EPB41 LMCD1 RPS3A LZTFL1 TDG RPRD1A CAPN1 BRD9 HSBP1 GNL3L NYNRIN MRPS17 PSMA6 ASCC3 GIGYF2 SLC22A23 PPP1R12A DCAF13 PGR EFNA1 COXFA4 KCTD3 SEMA3E MLST8 ANXA4 KANSL2 DEGS2 CTCF SYPL1 TRAPPC2L GTF2H1 UQCC2 TTC9 MYORG TMPRSS2 BICD2 TMEM201 SPART RPS27 SGK1 NCOR2 MYO1C HSD17B11 KIF1B CDK11A PPWD1 MON1B ZNF594 RIPK2 ATP13A3 MRPL23 RPL10A DUSP11 ZNF428 ETNK1 MED13L NENF CLDN1 TOE1 COL18A1 EIF3M MGMT OSGIN2 KLF7 FLNB TST MYOF MARVELD1 RPL31 RSF1 RPL39 H1-5 PAN3 BICDL1 EIF6 EPB41L5 PCMTD1 GALNT6 LNPK TNFRSF11B CARS1 HNRNPU NFKBIZ CCND1 SLC31A2 RSRC2 ATP6V0C RECQL5 USE1 RSBN1 COA4 FIBP USP36 RPS15 PMPCB SPICE1 PFKM PDS5A TMEM205 KHNYN PGM2 RBM25 GART STXBP5 FRMD4B RPS8 ITPRIPL2 FCHSD1 ZNF337 EIF1AD UQCRQ CCDC85C MAP3K1 FBRSL1 KLF4 CCDC191 CRCP NOTCH1 PI4KB TMBIM6 MCM3 SGK3 RBM26 LRRC37B POLR3D PLRG1 WRAP73 CIP2A SENP6 SLC25A1 LAMTOR2 IMP4 PRELID3B ADAMTS19 RELCH MRPL41 CENPX VIRMA KDM5A POLR2B CNOT8 ZMIZ1 RBM47 ADAM15 ESRP1 ATP6V1F PLK2 TUFT1 BAZ2B OAZ1 NPIPA1 ZFAND6 UFC1 RNF181 SLC38A12 TOMM7 DYNC2I2 UCKL1 ACIN1 MAX BIN2 CCDC180 CETN3 RPS7 LDLRAD4 NOP58 MDK IQANK1 PRPS1 RASSF8 RPL18A SF3B1 FASN SMARCD1 SLC4A7 SLC38A1 OSBPL11 COX7C GATAD1 CALCOCO1 ACADM APBB2 TASOR2 MAGED2 MINDY2 ATP6V0B RPL14 FXYD3 TBC1D22B RPL17-C18orf32 NDUFB1 BUB1 TCEA2 UPF2 U2SURP ARHGAP11A PARP14 EIF4EBP1 TSC22D1 YIF1A ALDH7A1 FAT1 ZNF284 PXN CARF ABHD17A DNAJC2 ZNF669 RP2 NOP16 PDCD5 ARHGEF5 TRMT6 PIP5K1A DOLPP1 RNH1 SH3BP5 TRA2A TSPAN9 PYGL HEXB NOP56 DKC1 ACBD6 MATN3 PDE8A CYP26A1 SNAP23 FN1 TPST2 OSBPL8 COX5B LIG4 GSE1 MINPP1 HAPSTR1 TUSC2 GPATCH2L RALGDS ZNF318 MLXIP INTS13 ARHGAP19 SENP5 ZNF37A VPS72 LYAR SKP2 NR3C1 ANXA3 RB1CC1 EGR3 RNF138 ATXN1 RPS10 TIGAR AACS SKIL RPS27L DDX51 HEXIM2 COX14 IFRD2 DAAM1 COTL1 UNC119 FADD BTG1 ARHGAP5 AP4B1 ZMYND8 HNRNPH1 ATRAID CRTC1 STX10 MIER1 QKI NFYA PDE4DIP MAPKAPK5 LGALS1 POLR2I SIVA1 CLASRP C6orf141 MMADHC KDM4B EEF1B2 HMGN2 IFNGR2 SELENOP C19orf33 DNAJB14 CCNB1IP1 TMEM38B NFKB1 H4C11 H2AC13 ATP5MK CLCN5 GOLGB1 ELOB HTR1E IQCB1 NDUFB6 TCP11L2 RPS20 KDM4A NCOA2 BICRAL DISP1 SDR39U1 RPL32 TMEM106C RPS26 MTO1 USP24 PARD3B TMEM45B S100P SLX9 STRN PPIA PLEKHH2 ARMC6 PPARG GPRASP2 NEDD9 KCNF1 PAPSS2 IARS1 ENTR1 SSR3 EEF2KMT PDCD2 PLK4 H2AJ RPL41 NME1 NBEAL2 POP1 SOCS2 GALNT3 RPS15A EIF4A2 BCL7C TNFRSF10B SS18 SNAPC4 NDUFB2 COLEC10 TBC1D2B NDUFA11 OSBPL2 CACNG4 LRRCC1 LRPAP1 PSMD4 BTBD7 KCNK15 CPOX ACKR3 ZNF860 SELENOO ATAD3B UACA TSEN2 SC5D CTU1 ETFA GPATCH2 SLC25A43 NADSYN1 DNPEP KAZALD1 UQCRH KLF3 HCFC2 CHD4 ZNF235 DDHD1 MRPL43 RPSA SYDE1 MYADM IRX5 CDC42EP1 MAK16 PHKB ABCE1 SEC24C MTA3 NMI UFD1 POP7 BCL9L TNPO2 COX6C ATP2A2 DDX19B IFIT2 WNT7B TRPC4AP MED23 AHNAK2 KIF21A CITED2 JRK MARVELD3 ARID4B GSTM3 SSB PPM1B ZNF681 TOX4 DPF2 PISD SOS2 HERC3 ITGA3 EPS8 AGPAT5 DHX34 PPIL4 NUDT14 CCDC138 TNFRSF12A KRT13 RHOBTB2 RFXAP AOPEP LAMTOR4 RPL10 MEAK7 WDR46 HOMER1 SCAMP2 NMNAT1 AMIGO2 HNRNPAB ARID5B ELMOD3 GNB5 ANK3 OSBP H2AC20 TRIP12 HELZ2 NMRK1 GBP2 HIF1A TIMM13 ZBTB35 KDM5B DCPH1 ABTB2 MOCS2 STK38 STARD3NL DIDO1 IGDCC3 USP28 MEIS1 CEP15 DNMBP SAP18 RPL35 ISY1 PPP1R10 RARS1 IP6K1 LUC7L2 MACF1 EEIG1 SLCO4A1 AFAP1L2 STON1 CUEDC1 PPP1R2 STMN1 KLHL5 EXOSC5 BCR SEPTIN9 SQLE MTFP1 NCAM2 ARHGAP32 SNX14 DMAC1 RABGAP1L KIAA1217 XRCC6 EMSY ANKRD36C MIF LY6E SMPD4 RPS25 CLPTM1L MYBBP1A METTL18 BID MAPKAP1 NR2C1 PILRB GRINA MAP3K20 MZT2A FNBP4 AXIN1 ZNF703 ZNF230 BAZ1A TRIM2 FUNDC2 MYL6 CENPE CLDN3 ZNF738 LCOR PRPF39 ZDHHC23 CCNC CCDC159 HNRNPF TRAPPC5 ACVR1 POLR1C UBE2D3 VPS13A KIF5C RPL28 TMEM154 RBMXL1 FOXK2 TAF1D GET3 NCAPG KRT7 DNAJC22

Column: 12864_2015_1541_MOESM4_ESM.xlsx-Table_1-Unnamed_2
Genes (1374): USP36 GABPB2 SPAG9 GPR176 NCBP2 DNPEP TDRD7 SENP6 EMC6 SAP18 CCND1 EFEMP1 TMEM106C SH3BP5 RWDD2A HNRNPC PLK4 RPL12 MACROD1 MRPL43 PARP14 APBB2 H1-3 SYPL1 GOLGB1 KRT13 ZNF93 PPARG OVOL2 ATP5F1D HOMER1 AKR7A2 UBP1 NEDD9 NBEAL2 TMEM38B ENTPD7 USP24 HTR1E TP53RK IRX5 INTS11 PRSS23 CEP19 SPRYD4 RC3H2 EPHA4 NFYB KLF3 PALM3 ANKRD39 SNRPE NME2 PCMTD1 YBX3 TRAPPC5 KLF4 SEL1L3 SFMBT2 DCAF8 EEF1D ALKBH2 C1orf115 H4C12 QKI BUB1 AGPAT5 PRR5-ARHGAP8 BICRAL MARK3 CELSR2 LRRCC1 RECQL5 WNT11 TRMT6 IP6K1 PCDH17 CHPT1 ZNF235 CPOX CCDC59 SSR4 GPRASP2 SLC25A17 SNN UBE2C SLC2A4RG RNF25 POLR3C GBA1 TP53BP1 ANKRD12 MYO1C PSMA6 TFAP4 ACOX2 NADSYN1 RPL15 ABHD17A DNAJC27 AP4B1 ISY1 KLHL35 STARD10 FBRSL1 CLNS1A ASCC3 CDK11A TRIM2 CLDN9 MAT2A SLX9 ZNHIT2 MICOS10 BMP7 CEP15 OAZ1 TPST2 PPP4R3B CPEB4 FLAD1 RPS3 EHHADH CDH18 RIPK2 CCDC191 STMN1 TOR3A ATP6V0C RPL36 H2AC18 ZBTB7A HSD17B11 STN1 SYVN1 MCL1 H3C7 PRPF39 SNAPC4 DYRK1B RPL14 PSME4 TMEM47 FASTKD2 IRF2 RPL30 PLOD2 SLC31A2 NBPF9 ZNF200 ITGAV IPO4 CTCF STK38L PCDHB16 PSMD10 PDCD2 SHH CLTB SELENOP UQCC2 HIC2 CSAD SUCO BIN2 ZNF713 PARP9 ERBB4 EOLA2 HMGN2 ECI1 TRIM35 ATF4 NMI RPL37 ARF5 ADRB1 DNPH1 RPL27A PNISR UNC119 RPN2 SYDE1 LZTFL1 ALS2 RB1CC1 PPAT GALNT3 AHNAK2 GJD3 PHACTR4 ZFAND5 TM7SF3 RPL31 MYL6 PMM2 MAX SNX14 ZFYVE21 FAT1 FCHSD1 TSPAN15 ZNG1B COPB1 ZNF84 ERAP1 CTSD ZNF428 HNRNPU KAT6B GTF3C5 KCNF1 HERC3 MRPS34 PPM1G RPLP0 SNAP23 FASN LYSMD2 MT-ND5 CAV1 ELOB ECD STON1 COQ8A PXN COX6A1 CENPA GADD45G ZNRF1 CD63 FOXK2 H2AC20 GLRX5 TDG DIP2B EID1 GALNT6 DPF2 HSD17B12 CDAN1 RPL28 ACOT4 RPL23 BTBD7 DNAJC2 HNRNPAB HES4 MLXIP C19orf33 ABHD15 TPM3 UCKL1 MTMR4 SMPD4 MIER1 GCC2 RPS27 KCTD3 PGR DCPH1 GATAD1 TMEM41B NRP1 ZNF284 THOC5 PSMD4 TMEM184A RPL18A TLE3 ZSCAN30 MAGED2 HNRNPH1 SCAND1 ESR1 AIP LCOR CLDN3 TMEM201 RPL41 NOP58 EIF6 POLR3A JCAD PPP1R12A ZRANB2 ZFP36L1 SSR3 DUSP11 BEX3 NPRL3 HMG20B ACOT8 POLD3 ZMIZ1 ECPAS AURKAIP1 SMARCD1 GASK1B ATOSA H4C11 SLC39A6 BLTP1 SCFD2 RPS14 C6orf141 IL20 DNAJB9 NENF DIDO1 NBPF6 BAZ2B ARID5B EFNA1 FAM47E DEGS2 CEP97 FAM171A2 SUN1 ATP1B1 ALDH3B2 RNMT ATP5ME CCSAP ZNF681 COPS9 BCL7C NBPF1 H2AC11 TRAPPC2L CHD9 YIF1B MPZL1 HSPA14 SLC17A5 CETN3 FANCE KCTD6 LIMA1 ZMYM3 SLC38A12 ARL1 MOSPD2 GLCCI1 APC DUSP1 KAZALD1 DPP7 RSF1 TPM1 RFXAP TFRC ZMAT3 NAP1L2 GPAA1 ATP2A2 PLEKHH1 MRPL34 PPP1R9A CCDC180 H3C13 ZNF860 CIRBP HNRNPF SLC27A2 KHDC4 SKIL RIT1 RBM26 SPDL1 SPTSSB PILRB TNPO2 COXFA4 ZNF490 TRAPPC6A OPTN MYBBP1A XIAP MATR3 RPL34 KIAA1217 SLC25A19 ZBED8 BCAS4 SNRPB HAPSTR1 PAPOLG MAP3K8 DGCR6L NOLC1 DOT1L FIBP POLR1C DHCR24 ALKBH8 TOMM7 TMPRSS2 TIFA PPP1R10 TMBIM6 MAFB FN1 TAOK2 GPD2 MZT2A ZNF444 CHD8 CRTC1 ALAD GNAS NSMCE3 RBM5 IRF9 ACVR1 ZNF318 KLHL5 LRRC75A GALK1 SSB RPS2 MZT2B NFYA NDUFB1 RBM47 TCP11L2 ZNF710 CALML5 COX6C COL12A1 HINFP NAA25 DDHD1 EMC10 IFNGR2 SEMA3E PSMA2 EGR3 OXR1 FAM217B ARHGEF38 H2AC17 SGK3 GAL PPP1R2 CSTPP1 RP2 GBP2 PRPS1 PHPT1 ASAH1 TGFB2 PPP1R15A ROGDI TCF25 NDUFB3 DDX55 H4C6 GET3 GPC1 STRN FNTA RAD54B HCFC2 TMEM154 MFSD8 GAB1 TBC1D2B PPAN IARS1 PLEKHH2 LRP3 PAQR7 RAB8B EPB41L5 SULF2 NMD3 RPLP1 MARVELD3 TMEM183A KIF21A FANCD2 CLMB ACP1 COG3 PLK2 KAZN HSPD1 ROCK2 GATA6 MIF SLC25A43 METTL18 TBC1D31 POLR3D ENTR1 CCDC85C H3C10 ATP5MJ BICD2 CDC50A CCDC85B NR3C1 ATXN1 CLIC3 RNF13 PPM1L WDR46 RHOBTB2 UQCRH DHX34 BMF LRFN4 NPEPPS RPL29 KLF7 PBXIP1 AFDN ETFA ACADM SOS2 CAPN10 COX4I1 SPART SMAD7 SLC22A23 PLEC NRBP1 RPS3A CSRP1 TOB1 ROBO1 LIG4 SLC11A2 KIF5C UBE2D3 JADE3 SERF2 HCAR1 IFI6 GPATCH2L CEP162 FBN2 B2M MTHFD1 PTMA INCENP PTPN13 DMAC1 CARF IFT27 SMIM5 ELL2 ALCAM SC5D NOTCH1 CALCOCO1 PITPNM1 RPS15 CD9 COL18A1 KDM4B SCARB1 H2BC13 PWP2 SF3B3 XRCC6 DDX20 ATP5MK NOSIP RPL35 C19orf53 DEPDC1 SLC25A30 PBOV1 DMKN NDUFS7 ZBTB21 ULK1 H3C8 GPR87 CFD CDC7 ZYG11B NDUFB6 PGS1 FOXI1 RBMXL1 ZNG1E CLPTM1L DENND1B SOCS2 AACS VIRMA CSPP1 EEIG1 VDAC2 ZMYND8 H2AC15 INTS13 RNF168 PAM16 GNL3 BUB1B TRAPPC14 PHLDB1 POP7 COA1 RBFOX2 YEATS4 H4C16 TOX4 NDUFA11 TTF2 HECW2 UQCR11 EIF3E COLEC10 GTF2IRD1 NAP1L4 LSM7 TCEAL1 NME1 ATP5MF PALS1 RPS9 UQCR10 IDH3G TMUB1 KRT8 CAND1 BCAS3 WRAP73 S100P TEPSIN MAP7D3 BFAR PAPSS2 ERCC6L2 CCDC57 ITGA3 GART CTPS1 RANBP1 TAF1D H1-5 SECISBP2L WDR35 MAPKAP1 MCCC2 SFMBT1 PPM1B CTSK TACC1 HSPB1 OGA LGR4 MAST2 RNF213 EMC1 RNF181 SESN2 BID KANSL2 TENT5A CCDC159 FAM20C MARVELD1 LLGL2 CUL1 NR2C1 HTATSF1 TKT VPS72 PDS5A DESI2 ZFAND1 RABAC1 RMND1 PFDN4 PUM1 PPA2 ARHGAP32 KGD4 RPS15A RASA1 UQCRQ SLC27A5 ESRP1 NCAM2 ARAP2 ARMC6 KCNK15 POP1 HJURP TTC14 CIP2A NDUFS8 IDH2 PRELID3B SYT13 STXBP5 DOLPP1 ZNF230 ATP6V0B SF3B1 ZSCAN32 PARD3B ZNF594 ANKRD50 SIPA1L3 NDUFB7 ZNHIT1 MTA3 NEDD4 LURAP1L ASXL1 SLF2 IQCB1 MRPL41 MRPL14 FBXO38 PLGRKT MAP3K14 KMT2E GRK2 SCYL2 ATM DCAF6 ZC3H18 KIF1B NDUFA1 NFKB1 STX10 RPL21 NR2F2 NKTR NIPAL1 CNOT8 PI4KB IMP3 TXNRD1 CEP95 GSTM3 SLTM KNL1 OXLD1 SIVA1 TXNDC5 MSL1 RPS20 MRPL47 CAPN15 DDX51 EEF1B2 CCSER1 EOLA1 TRA2A TSFM CCDC127 UPRT COTL1 RGS10 RPL8 TUFT1 C1QTNF6 CIAPIN1 CTU1 PDE4DIP UQCC1 PNKD CLCN5 ZNF286A TMEM45B SLCO4A1 PPIP5K2 NOP16 PKIA TBCA PRADC1 ZNF598 NF2 MGMT RAB4A HSPA12A KLHDC10 ISG20 MAK16 ARHGAP11A ZNF148 NYNRIN OFD1 RPL32 PPIA HSPA8 CCDC15 H2AJ HEXB H1-10 MEX3B TMEM164 MTPAP PCDHGB7 KLB NFKBIZ ENC1 MLLT10 ZFHX3 MRPS25 RNF7 ITPRID2 RPP40 POLR2F SGO2 JDP2 LIF TSEN2 GPATCH2 AURKA DNMBP CDK9 ADAM15 SEC24D POLR1B ODR4 ARHGAP19 TASOR2 MCEE RALGPS2 TMEM205 DDX19B NME4 ATAD2 ISG15 PGAM1 SENP3 ANXA4 VPS28 GPHRA TCOF1 OSBPL10 RABGGTA BDP1 RPL10 IMP4 CTIF RARS1 TRPC4AP SNX25 HCAR3 UBALD1 PPIF FGFR1OP2 NOL8 TSPAN9 EEIG2 CKS1B PCBP2 NCOR2 ELMOD3 ZNF124 MTR FUNDC2 PYCR3 PSEN2 DYNC2I2 NDUFA7 RNF6 RNF138 DHCR7 KIF14 ATP6V1F COPA STUB1 ARL6IP1 IQGAP1 PBDC1 RNF40 MON1B H1-4 B4GALT4 PHKB MTO1 RPL13 MYOF DNAAF2 USP2 KCTD2 MT-ND1 NMNAT1 CYBC1 ARHGAP5 LAMTOR2 LRCH4 WSB1 RSBN1 SETD5 VRK1 ZFTRAF1 ARHGAP12 CXCR4 PSPC1 RPS26 SUPT4H1 TNFRSF10B RBM25 UTRN RABGAP1L DPM3 SRP19 EIF4A2 RDH13 VPS13A ANXA3 CISD3 SREK1 LSM3 ZKSCAN1 EXOC5 UBB FAM114A1 CACNG4 SLC38A2 GRINA ATRAID ACAD11 NAA15 ADARB1 TP53INP1 RPLP2 HNRNPK DAAM1 SNX5 CITED2 ANK3 NCOA2 HEATR6 MLST8 MCM3 SDR39U1 LARS1 PABPC4 TMEM116 MT-ND6 TMEM102 RPS13 LUC7L2 SCAMP2 NDUFA13 MYC GSE1 CLDN1 MTRF1L UBE3A LRCH3 CLDN7 EIF4EBP1 STK38 AFAP1L2 DDA1 PICALM ADH5 UACA PTCD3 HES1 MMAB RPS18 NUDCD1 CENPE NBPF11 MYORG EMSY EIF1AD CYTH2 GNB5 MGA LRPAP1 UMPS IGDCC3 H2AC8 MEX3D KCNS3 MYCBP2 TIMM13 DLC1 DARS1 RXRA PHF20L1 ZNF738 FERMT2 TGIF1 ADAMTS19 COBLL1 CUEDC1 LMCD1 GNL3L RPUSD1 OSBP RPL17 SGMS1 RPS4X RPS19 LY6E FOSL2 ASB7 ATAD3B TWF2 JRK RAI1 ZBTB35 SLC35H1 HSPA1A PRDX5 SS18 RASSF7 POLR2I LARS2 TOMM22 LRRFIP2 C8orf33 ATP13A3 BAG1 ABCE1 ABCG2 IFRD2 ITPRIPL2 MED13L ZDHHC23 NIFK CCNB1IP1 OSBPL8 DNAJC22 UBA52 KDM4A TPD52 SCRIB UFD1 TIGAR ANKRD36C FXYD3 ATP11B TBC1D10A GIGYF2 RBBP7 CDCA4 SSH3 FARSB PISD PTGES2 RPS10 KLHL21 CDC42EP1 PNPLA8 ALDH7A1 KCNJ3 MAT2B H2AC6 RPL22L1 ZNF703 TBC1D22B IQCE RELCH NDUFB2 PUS1 RPSA GORAB ZNG1A RPS7 U2SURP P2RX4 KHNYN PIP5K1A OSGIN2 CCDC186 PGM2 MRPL28 ACKR3 RNH1 ALDOA ZNF768 LDLRAD4 MIOS MDK POLR2B DISP1 CARMIL1 SGK1 ABTB2 DDX24 NMRK1 MINDY2 GFUS HSBP1 LIFR SLC25A1 PSMB10 PERP PRRG2 MAD2L1 DHX40 BICDL1 KLHDC4 UFC1 RSRC2 TUBA1B WFS1 NDUFA3 MEIS1 SLC4A7 MIA3 SPICE1 MRPS17 COG4 PRMT2 SLC38A1 ARL16 ELP2 PIEZO1 RHOBTB3 ACIN1 KDM5A H2AC13 SSNA1 DCAF13 ABHD17C TAF5L CRCP TPT1 USP47 HEATR1 EIF5 PAN3 MAPKAPK5 AXIN1 TST ARID4B PHLDB2 DUSP4 SHC1 PDCD5 NCAPG MAPRE3 RPS25 EPS8 MINPP1 MDC1 LYRM1 PIK3R4 SHQ1 DKC1 SELENOH CYBA RPS5 EEF2KMT RPS21 RPRD1A SLC2A8 KDM2A BAZ1A EXOSC5 ID3 FADD SYT12 TTC9 BCL9L MACF1 GPR153 USF2 CBLB USE1 IRF6 TCEA2 MYADM PDE8A COX5B PSMG3 MRPL23 SLC7A6 SKP2 RAN SEC24C RPL37A TMEM44 CSRP2 CELSR1 KLHL12 BAD SERTAD2 POLR3F ZXDB MCRIP1 PPWD1 RPS8 NBPF10 NBPF20 EIF3B KRT7 TUBD1 HMGB3 MYO1B LAGE3 DORIP1 LNPK SPIRE1 ZNF793 UBE2K LGALS1 PROSER2 XPO1 COA4 IFIT2 CARS1 JOSD1 SLC25A32 UBC MOCS2 LRRC37B PUS7 POLR2J EMB DNAJB14 STX16 GTF2H1 GADD45GIP1 CLASRP ZNF699 QPRT YIF1A ELF3 MMADHC ZFAND6 ZNF37A TCHP C12orf57 CHD4 CEACAM5 BCR BRIX1 EARS2 MIDN UPF2 TNFRSF11B BCKDHB AMIGO2 BRD9 BTG1 MALT1 EGFL7 RPL35A CCNF PFKM CYRIB PMPCB ATXN7 SLC33A2 GAMT EIF3M DGKZ SENP5 TNRC6B NHP2 ARHGEF5 EXOSC2 ANLN MT-CYB PPIL4 FLNB RACK1 GOLPH3L MAP3K1 KDM5B LYAR PLRG1 ZFYVE16 RPS27L RALGDS PET100 TSC22D1 DCXR SCO2 ZBTB10 PYGL AOPEP RAB37 SMYD3 MPST LCA5 RPL13A MRPL4 MED23 HMCN1 H4C5 NEXMIF FNBP4 TOE1 OSBPL2 FAU SARAF S100PBP GABPB1 OSBPL11 FRMD4B PMEPA1 RASSF8 RPL9 GOLGA7B TMEM41A ZNF449 NOC3L BAG6 CCNC SMARCA4 ARMC8 PIM3 CCDC138 MIEN1 NDUFA2 NOP56 LRP8 CENPO USP28 STX3 H2AC25 CTSB TNFRSF12A COX7C EIF4G2 PFKFB3 CYP26A1 RPL39 TUSC2 GARNL3 SRD5A3 SMC4 TPD52L1 HEXIM2 ETNK1 STARD3NL RPS6KB2 GPR158 CLK1 MTFP1 YARS1 APEH ZC3HC1 MYB TRIP12 PNP WDR89 EPB41 ZNF669 NUDT14 LAMTOR4 FLNA AGPAT1 DHX57 MCM7 COX14 HIF1A CAPN1 PRSS12 WNT7B TCF12 ZNF337 MTLN ZNF77 MATN3 IER5L RPL10A MEAK7 FNIP1 ABCA12 NUP62 SQLE

Column: 12864_2015_1541_MOESM5_ESM.xlsx-S4_-_A-Additional_Table_S4_-_A_Differential_Promoter_Usage_Ct-ERβ
Genes (956): MBTPS1 MYBL1 CCSER2 MIPEP SLC25A16 VCL FARSB BBX ASPH OSBPL2 SLC15A4 MAL2 PITPNB GRHPR TDRD3 RIMOC1 BPTF MAN1A2 CDKL3 PGAP1 EIF1AX PIGS PDCD7 SGO2 ITSN1 SLC25A1 TMEM41B SNX14 AP3S1 CDK17 ARSD FAM76A MAML3 NOL6 SMG1 PRR14 KAT7 COP1 GPAA1 TCAIM OAT VPS50 SPICE1 THAP12 DCUN1D4 CTSF CFL1 TMC6 ANKRD12 DDB1 ATRAID RHOF TAX1BP1 RBSN VAMP3 WDR43 MED13L IRX5 CAMKK2 ZHX1 ACTR3 ZDHHC7 CORO1C PA2G4 RTN3 SIVA1 PHYH CSE1L ABL2 RNASEH2C TMEM208 H2AJ TEX10 RPSA CD2BP2 USP1 PAK2 EGLN1 TRAPPC9 QRICH1 CHURC1 PELI3 PLEKHA5 DIPK2A AGTPBP1 TTLL11 PPP1R13B YTHDC2 MCCC2 CAPZA1 CHD7 PCMTD1 IFT43 SMAD5 PIK3R1 RBM26 TSPAN1 H3C4 PSPC1 WWP2 IPO4 TIMM10B NFKB1 ELF2 BRD7 KLHDC10 CUL3 SGK1 ZNF226 GNPDA1 TAMM41 SPRING1 RALA LGALSL RCL1 HNRNPH3 POC1B CHST14 LIPH RANBP1 DCAF6 USP42 CBX8 GDI2 FOXK1 CDCA5 ZNF148 GFRA1 TANC1 PRDM2 UQCRC2 FUNDC1 TOMM20 CCDC91 MIGA1 ZC3H14 ADAMTS19 COX6C KHNYN TXNDC9 KCNK2 TMEM165 CDCA7 SHISA9 MCM7 PSME3 LYPLA1 CCZ1 MAP4 EYA3 SLF1 XRN1 L2HGDH AP1AR MAGT1 TIMM17B BIN3 LARP4 HOMER1 SHQ1 LIG4 NUDT6 NT5C3A STK17B UNC13B OMA1 DNAJC5 NAE1 DCP2 SDR39U1 HAUS4 SYDE2 PBDC1 NOP58 SERF2 ZC3H15 AEN CAP2 TP53BP2 CHLSN FRMD8 ATG12 SLC17A5 CHP1 GINS1 LIMK1 ZNF586 PTGES2 RSF1 KDM4C POLA1 MTX2 SFMBT2 CAST MRTFB TTC39A THADA UHRF2 PRXL2B SEPTIN9 PTEN FNDC3B TMEM234 UBE2Q1 SLC35A2 ARCN1 ATP2A2 UPF2 DAAM1 PSMD12 ACTR2 RANBP17 CEP15 SUMO3 FAM20B H2AX ACVR1 RPL27A HIBADH DUSP22 SRBD1 ANKRD13C CENPB KLHL2 PPP1CA DMAP1 KPNB1 GREB1 NOL8 DNAJC6 ST3GAL4 PLOD2 CCNYL1 SIKE1 ANKRD13D CKAP2L LMF1 UBR2 HES6 APPL1 CACUL1 HDHD3 SH3BP5 MYO9A BTF3L4 RHOBTB3 CLASP1 TMEM120B PTPN3 GRHL3 PPM1D CHN1 ALDOA UTRN FTO TXNL4B RABGAP1L EIF3A NHEJ1 FUT8 MED12L SKIDA1 ASXL1 MACF1 TASOR LPCAT2 DNA2 RAB3IP HSPB1 SENP6 TASOR2 SF3A3 CFLAR FHDC1 EXOC6B LAMA5 CCHCR1 DNAJC13 YTHDF3 CCDC126 EIF3M CSNK1G3 FBXO25 MTMR3 PDHB SIDT2 THEM6 CEP97 SHANK2 MGRN1 GLUL METTL8 SELENOI SLC35C1 PUS1 EMB ARFGEF2 GLRX5 PPA2 ACVR2A KCNN4 FANCM MYL12A ANKS1A GOLPH3L SCAF8 ASCC3 KRABD5 CASP8AP2 INO80 ARL8B BMPR2 RPL18 VAPB SLC39A8 MAPK9 UBXN2A WASF1 CCT5 YTHDF2 PLA2G15 OSBPL10 PCBP4 UBAP2 CEP162 RBM23 CD9 SLC2A11 VGLL4 SMN1 CACNA1D RNMT TSSC4 PARP10 ARAP2 MRTFA ATXN10 PPM1G HNRNPDL LRCH4 PRKD3 CLPTM1 HACE1 HS2ST1 VMA21 SLC4A2 NPHP3 CCT8 DHRS1 VAV2 E2F4 IPO8 TRPC1 TTC1 MXD3 PRPF38B MEST TXNDC15 GRB10 STK38L RPRD1B SCLT1 RPS26 POLR1E ELOVL5 USP38 NUP54 FAM53B GOLGA7 CDC14B UCHL3 KATNA1 USP3 SMIM11 NOP53 NCOA1 ALPK1 FKBP4 FOXN2 RANBP9 SLC25A32 DNAJB2 OGDH SOS2 CNP SETD3 SLC45A4 GOSR2 IPO11 PLEKHG2 PRDM5 RPL15 HNRNPAB HSF1 MBOAT2 SAMD1 MRPS14 GCN1 PAPSS2 BRF1 RPS6KA5 TOB1 FGD4 SOX13 H4C16 MAT2A NR4A1 ZNF408 LYPLAL1 UGGT2 ZFYVE19 N4BP2L1 SLC30A6 GMPR2 VMP1 RLF BRIX1 DGKZ TAF1D CDK5RAP1 MAD2L1 ADI1 BET1L KHDC4 RNF138 RIBC1 ENSA SAR1A KPNA2 ID3 CNBP USP8 EML1 DCTPP1 ARL13B SLC20A1 SND1 HIPK3 RBM24 CNPPD1 PUM1 CTCF PTPN12 ZNF24 EPRS1 DCTN4 COMMD5 MCM2 ARHGAP32 SMARCC1 PDCD5 PARP8 DENND1B HEXB YAF2 AGO2 RGS19 RNF24 ARHGEF9 UTP20 RNF32 LTBP1 IL17RC TUSC2 RNF13 RYK ANKRD36 SIN3A ITGB3BP PTPRA SCAF4 SUV39H2 PTK2 DLX1 ARHGAP12 ADSS2 UNC119 PERP RTN4 CD81 H2BC12 PHF20L1 TBC1D5 FIG4 GPR143 SLC25A13 PODXL BMPR1A RICTOR NHERF2 KIZ BBIP1 KIF2A CCNI PCCA EXD2 ATP11C PPIG SNX1 FCHO2 MAP2K4 WDR36 CCS DFFB MIGA2 RMDN3 SLC35E2B PPP2R3B TTC6 TASP1 ACAP2 SNX6 WWC3 PLEKHA6 NOL10 TSN LYSMD1 ZNF182 LITAF STK35 ZNF566 TGFBRAP1 BEX3 OTUD6B UIMC1 TMEM44 GNPNAT1 ECPAS IL1R1 ATG4C TRIQK KMT2E SNAP29 ATP9B DDX47 TOMM70 MAPKAPK2 IER3 CLNS1A MAP3K21 MOB1B YY1AP1 MEMO1 ATXN7 CISD2 MACROH2A2 CD44 CPT1A SH3GLB1 DKK1 HSDL2 EPB41L5 DHX9 TMOD2 LACTB2 SGO1 HPS5 PABPN1 EFEMP1 TULP3 NFAT5 ANAPC2 FIBP PGK1 KLHDC4 MINDY3 KIF23 ZC3HC1 MZT2A SRSF3 CNOT6L SIPA1L1 TBC1D31 ZNF436 B3GALNT2 STT3B SOD1 MTHFR ZNF598 ZGRF1 GEMIN5 SNRNP200 NMT1 ZNF124 MMS22L TTC4 KIFAP3 VCPKMT SCFD2 FBXL2 GPRC5A FAM13B IARS1 FRYL CAPN2 TRAPPC14 PFDN5 SLC35F2 BLCAP H4C8 MIA2 TTI1 SIRAL2 RNASEL LINS1 MPPE1 NOTCH2 ALS2 MIF SQSTM1 WWOX CHERP FCF1 TMEM38B ZNF695 EPCAM EXOSC10 SCAND3 SNX13 VWA8 DHX40 TCEA2 SSRP1 PWWP3A DCTN3 FBXW9 ETNK1 ZNF292 INTS6 RARS1 BCKDHB CLDN7 RASA2 ATP9A CLK1 MYO5C CCM2 TMED9 PSEN1 TMEM63B RSRP1 WIPI1 USP14 SLC22A5 PER2 USP16 MKRN2 STARD10 SDF4 FAM185A GALK2 BCL2L2-PABPN1 SCAND1 TRIM41 LSG1 PPP3CC SLC25A30 BBS9 PRR4 RET PTCD3 PYGL AHCYL1 KIFC2 TNRC18 KDM6A INSR ALDH18A1 COX7C WDR83 USP46 CCDC183 FCHSD2 ZDHHC5 APOO RPS21 RPRD1A MCF2L PRKDC ARHGEF12 GCLC ZFAND4 ATP5MG CRYZ EBNA1BP2 RSU1 UQCRQ PEX26 EXOSC7 APOOL TRIM37 FAM120A UGP2 CD99 SCYL2 MAP3K5 NOL7 ACOX3 PIP4P2 FBXW11 SMARCA2 UBE3A MAST4 SUPT16H VAMP4 INPPL1 RAPH1 BAZ2A EIF2B2 KAT6A GNL3 POLR3A E2F6 RHBDF2 PRKCI KDM1B MTPAP EPAS1 IDE UBE2D2 PSMA4 SAMD9 QRSL1 NELFE RAPGEF5 TPCN1 BFSP1 WBP1L PDXDC1 ZNF613 SREK1 CLCN6 MGAT1 NR2C2AP CTSA CITED2 ZNF169 N4BP2L2 NEU1 IBTK USF3 FANCL LEPROT TBL3 H2AC6 USP32 TCEA1 EVI5 SAP30BP DHX34 VARS1 NANS FBXO42 ME1 MIX23 DGKD KMT2C SNRPB SAMD8 SNX27 FNIP1 AFAP1 NBPF20 PAPSS1 C1GALT1C1 ATAD2B ZNF525 RAD18 CDYL2 HDDC2 PEX5 LRPPRC ATP8B1 CARNMT1 MAP3K9 ATAD3A ERBIN CRIM1 EIF1 NAPB HLA-B NDUFB6 LMBR1 NRDE2 PCCB DGCR2 TEAD1 PARVB ELAPOR1 MKLN1 FAM169A ANKHD1-EIF4EBP3 KARS1 ZFX RHBDD1 PGAM1 LPGAT1 UBE2Q2 ZMYND11 FBP1 ZBTB1 ST3GAL5 XRRA1 TRIM27 GSK3B LRRC8D TLCD4 PASK H2BC5 EIF3B ISOC1 TRIM24 AP4E1 GCC1 DERL1 CHD2 ATXN2 FAU CHSY1 GTF2H3 NEK7 ICE1 DENND1A PICALM ACBD5 ODR4 MLLT10 PDCD11 CUL4B CDAN1 RBL1 TMEM116 CPTP DEPDC5 REV3L ZNF791 PPP2CB RNF114 CEBPZOS GPHRA R3HDM1 PDSS1 SLC7A5 USP7 TK2 ANKIB1 EXOC6 SPIDR CLOCK FOXJ3 SNRNP48 KAT8 SRGAP1 FUS SLTM ZFAND6 RSRC1 DOK4 RSBN1L PSMB1 TNFRSF12A PALS2 ZKSCAN1 RAB6A TAF2 ADARB1 POF1B MPC1 PRDX5 XPO1 NSD1 PIEZO1 HSBP1 GON4L SH3RF1 PSD3 ULK1 JPT1 SUPT20H GRB14 TRMT61B TNNT1 LCORL URI1 COMMD4 CLU RAB31 TTC39B RALB KBTBD3 SLC38A1 TMCO4 CTBP2 PRR5 WRAP73 ZDHHC20 FICD CAMSAP1 DCUN1D1 CCNE1 SACM1L STYX NAA50 SETDB2 STRIP1 AAGAB BAZ1A ANKAR NOM1 C1orf198 PNN PDK1 HNRNPU GPBP1L1 EEFSEC C17orf58 STK11 GOSR1 ESYT2 PSMD7 ANKRD52 COG2 MARK3 WDR91 KCNMA1 PAFAH1B2 NAA16 AFG3L2 ORC4 GHITM PRRC2C ENGASE CKAP5 DRC4 TPD52L1 GUCY1A2 MLXIP LIFR ETFRF1 CNNM4 MYOF HHAT SLC4A7 PRPF4 FGFR1OP2 SHOC2 PPM1B CUL5 SKP1 GEN1 UBR3 NSMF SPECC1 IVNS1ABP HAUS3 TMEM43
